Paper: PMC10986775
Gene lists read by software from the paper's tables and supplementary files (Rummagene). Names were converted to human gene symbols, whatever the organism studied; row order is not kept.

Column: RA-014-D4RA00887A-s001.pdf-4-Unnamed_1
Genes (9): RPS15, RPS16, RPS17, RPS20, RPS18, RPS23, RPS19, RPS21, RPS13
